Paper: PMC11905070 (part 3 of 3)
Gene lists read by software from the paper's tables and supplementary files (Rummagene). Names were converted to human gene symbols, whatever the organism studied; row order is not kept.

Column: ADVS-12-2415717-s001.xlsx-Mo1-Unnamed_2; ADVS-12-2415717-s001.xlsx-Mo2-Unnamed_2; ADVS-12-2415717-s001.xlsx-Mo3-Unnamed_2; ADVS-12-2415717-s001.xlsx-Mo4-Unnamed_2; ADVS-12-2415717-s001.xlsx-Mo5-Unnamed_2; and 3 more
Genes (30): AIF1, CD74, CD83, CLEC10A, CST3, CXCL8, DNAJB1, FCER1A, FCER1G, GPR183, HLA-DMA, HLA-DPA1, HLA-DPB1, HLA-DQA1, HLA-DQB1, HLA-DRA, HLA-DRB1, HLA-DRB5, HSP90AA1, HSPA1A, HSPA1B, HSPA6, IL1R2, LGALS2, LST1, LYZ, PLAUR, RGS1, RGS2, SGK1

Column: ADVS-12-2415717-s001.xlsx-Mo1-Unnamed_3; ADVS-12-2415717-s001.xlsx-Mo2-Unnamed_3; ADVS-12-2415717-s001.xlsx-Mo3-Unnamed_3; ADVS-12-2415717-s001.xlsx-Mo4-Unnamed_3; ADVS-12-2415717-s001.xlsx-Mo5-Unnamed_3; and 3 more
Genes (28): BCAT1, CCL22, CCR7, CD74, CD83, COXFA4L3, CSF2RA, CST7, CXCL8, CYRIA, FNBP1, GPR157, GPR183, HLA-DPA1, HLA-DPB1, HLA-DQA1, HLA-DRA, HLA-DRB1, KYNU, MAP4K4, MT-ND4, MYO1G, REL, RGS1, SAMSN1, SAT1, SERPINB9, ST8SIA4

Column: ADVS-12-2415717-s001.xlsx-Mo1-Unnamed_4; ADVS-12-2415717-s001.xlsx-Mo2-Unnamed_4; ADVS-12-2415717-s001.xlsx-Mo3-Unnamed_4; ADVS-12-2415717-s001.xlsx-Mo4-Unnamed_4; ADVS-12-2415717-s001.xlsx-Mo5-Unnamed_4; and 3 more
Genes (30): ACOT7, AIF1, CD1A, CD207, CD52, CD74, CD83, CPVL, CRIP1, DBI, FCER1A, FCGBP, HLA-DPA1, HLA-DPB1, HLA-DQA1, HLA-DQA2, HLA-DQB1, HLA-DQB2, HLA-DRA, HLA-DRB1, HLA-DRB5, HPGDS, HSPA1A, HSPA1B, LST1, RGS1, S100A4, S100B, TBC1D4, TYROBP

Column: ADVS-12-2415717-s001.xlsx-Mo1-Unnamed_5; ADVS-12-2415717-s001.xlsx-Mo2-Unnamed_5; ADVS-12-2415717-s001.xlsx-Mo3-Unnamed_5; ADVS-12-2415717-s001.xlsx-Mo4-Unnamed_5; ADVS-12-2415717-s001.xlsx-Mo5-Unnamed_5; and 3 more
Genes (30): ACOT7, CCL22, CD207, CD74, CD83, CORO1C, COXFA4L3, CYRIA, FCGBP, GNA13, GPR183, HLA-DPA1, HLA-DPB1, HLA-DQA1, HLA-DQA2, HLA-DQB1, HLA-DQB2, HLA-DRA, HLA-DRB1, HLA-DRB5, HSPA1A, HSPA1B, LCP1, LST1, MTSS1, RGS1, RGS2, S100A4, SGK1, SPI1

Column: ADVS-12-2415717-s001.xlsx-Mo1-Unnamed_6; ADVS-12-2415717-s001.xlsx-Mo2-Unnamed_6; ADVS-12-2415717-s001.xlsx-Mo3-Unnamed_6; ADVS-12-2415717-s001.xlsx-Mo4-Unnamed_6; ADVS-12-2415717-s001.xlsx-Mo5-Unnamed_6; and 3 more
Genes (30): ACOT7, CCL22, CD74, CD83, CMTM6, COXFA4L3, CST7, CYRIA, DAPP1, GPAT3, GPR183, HLA-DPA1, HLA-DPB1, HLA-DQA1, HLA-DQB1, HLA-DQB2, HLA-DRA, HLA-DRB1, HLA-DRB5, MAP4K4, MMP9, MTSS1, RALA, RGS1, SEC61B, SQLE, TALDO1, TMSB4X, TXN, TYROBP

Column: ADVS-12-2415717-s001.xlsx-Mo1-Unnamed_7; ADVS-12-2415717-s001.xlsx-Mo2-Unnamed_7; ADVS-12-2415717-s001.xlsx-Mo3-Unnamed_7; ADVS-12-2415717-s001.xlsx-Mo4-Unnamed_7; ADVS-12-2415717-s001.xlsx-Mo5-Unnamed_7; and 3 more
Genes (30): ACOT7, CCL22, CCR7, CD74, CD83, COXFA4L3, CST7, CYRIA, GPR157, GPR183, HLA-DPA1, HLA-DPB1, HLA-DQA1, HLA-DQB1, HLA-DQB2, HLA-DRA, HLA-DRB1, HLA-DRB5, IDO1, ITM2C, KYNU, LAD1, LAMP3, MMP9, MTSS1, RAMP1, SEC61B, SERPINB9, TBC1D4, TXN

Column: ADVS-12-2415717-s001.xlsx-Mo1-Unnamed_8; ADVS-12-2415717-s001.xlsx-Mo2-Unnamed_8; ADVS-12-2415717-s001.xlsx-Mo3-Unnamed_8; ADVS-12-2415717-s001.xlsx-Mo4-Unnamed_8; ADVS-12-2415717-s001.xlsx-Mo5-Unnamed_8; and 3 more
Genes (30): ABCA1, C1QA, C1QB, C1QC, CD163, CD68, COXFA4L3, CTSB, CTSL, CTSZ, CXCL8, EMP3, FCER1G, FTH1, FTL, GLUL, HLA-DRA, LILRB4, MAFB, MMP9, MS4A7, PLD3, PSAP, RNASE1, S100A9, SPI1, SRGN, TGFBI, TYMP, TYROBP

Column: ADVS-12-2415717-s001.xlsx-Mo1-Unnamed_9; ADVS-12-2415717-s001.xlsx-Mo2-Unnamed_9; ADVS-12-2415717-s001.xlsx-Mo3-Unnamed_9; ADVS-12-2415717-s001.xlsx-Mo4-Unnamed_9; ADVS-12-2415717-s001.xlsx-Mo5-Unnamed_9; and 3 more
Genes (30): AIF1, C5AR1, CCL3, CCL4, CD68, CD83, CTSZ, CXCL2, CXCL3, CXCL8, DNAJB1, EMP3, FCER1G, FCGR2A, FGL2, FTL, GADD45B, GPR183, HLA-DRA, HLA-DRB1, HSP90AA1, HSPA1A, HSPA1B, HSPA6, HSPB1, HSPH1, MS4A6A, PLEK, RNASE1, TYROBP

Column: ADVS-12-2415717-s001.xlsx-Mo1-Unnamed_10; ADVS-12-2415717-s001.xlsx-Mo2-Unnamed_10; ADVS-12-2415717-s001.xlsx-Mo3-Unnamed_10; ADVS-12-2415717-s001.xlsx-Mo4-Unnamed_10; ADVS-12-2415717-s001.xlsx-Mo5-Unnamed_10; and 3 more
Genes (30): ANXA6, BIRC3, CCL22, CCR7, CD74, CD83, CSF2RA, CST7, DAPP1, DUSP5, FSCN1, GPR157, HLA-DPA1, HLA-DPB1, HLA-DQA1, HLA-DQB1, HLA-DRA, HLA-DRB1, ID2, IDO1, LAMP3, LSP1, MARCKSL1, MYO1G, REL, RGS1, SYNGR2, TBC1D4, TMSB4X, TXN

Column: ADVS-12-2415717-s001.xlsx-Mo1-Unnamed_11; ADVS-12-2415717-s001.xlsx-Mo2-Unnamed_11; ADVS-12-2415717-s001.xlsx-Mo3-Unnamed_11; ADVS-12-2415717-s001.xlsx-Mo4-Unnamed_11; ADVS-12-2415717-s001.xlsx-Mo5-Unnamed_11; and 3 more
Genes (30): ANPEP, CD14, CD68, COXFA4L3, CTSB, CTSL, CXCL16, CXCL2, CXCL3, CXCL5, CXCL8, EREG, FCER1G, FTH1, FTL, HLA-DRA, IL1B, LYZ, MMP9, MS4A7, PID1, PILRA, PLA2G7, PLAUR, RNASE1, SRGN, THBS1, TIMP1, TNFRSF1B, TYROBP

Column: ADVS-12-2415717-s001.xlsx-Mo1-Unnamed_12; ADVS-12-2415717-s001.xlsx-Mo2-Unnamed_12; ADVS-12-2415717-s001.xlsx-Mo3-Unnamed_12; ADVS-12-2415717-s001.xlsx-Mo4-Unnamed_12; ADVS-12-2415717-s001.xlsx-Mo5-Unnamed_12; and 3 more
Genes (29): CCL22, CCR7, CD74, CD83, COXFA4L3, CSF2RA, CXCL16, CXCL8, G0S2, GPR183, HLA-DPB1, HLA-DQA1, HLA-DRA, HLA-DRB1, ID2, IDO1, IL4I1, INHBA, KYNU, LAMP3, MYO1G, REL, SAMSN1, SAT1, SERPINB1, SERPINB9, SLC7A11, SRGN, TYROBP

Column: ADVS-12-2415717-s001.xlsx-Mo1-Unnamed_13; ADVS-12-2415717-s001.xlsx-Mo2-Unnamed_13; ADVS-12-2415717-s001.xlsx-Mo3-Unnamed_13; ADVS-12-2415717-s001.xlsx-Mo4-Unnamed_13; ADVS-12-2415717-s001.xlsx-Mo5-Unnamed_13; and 3 more
Genes (30): ARRB2, BIRC3, CCL22, CCR7, CD74, CD83, COXFA4L3, CSF2RA, CST7, GPR183, HLA-DPA1, HLA-DPB1, HLA-DQA1, HLA-DQB1, HLA-DRA, HLA-DRB1, HLA-DRB5, IDO1, IL4I1, LAMP3, LSP1, MYO1G, REL, SAT1, SERPINB1, SRGN, SYNGR2, TMSB4X, TXN, TYROBP

Column: ADVS-12-2415717-s001.xlsx-Mo1-Unnamed_14; ADVS-12-2415717-s001.xlsx-Mo2-Unnamed_14; ADVS-12-2415717-s001.xlsx-Mo3-Unnamed_14; ADVS-12-2415717-s001.xlsx-Mo4-Unnamed_14; ADVS-12-2415717-s001.xlsx-Mo5-Unnamed_14; and 3 more
Genes (30): ACTB, ALDH2, ANXA6, ARRB2, BIRC3, CCL22, CCR7, CD74, CRIP1, CSF2RA, CST7, FSCN1, GPR157, GPX4, HLA-DPA1, HLA-DPB1, IDO1, LAMP3, LSP1, MARCKSL1, MYO1G, NUB1, OSTF1, PFN1, RAB9A, SEC61B, SYNGR2, TMSB10, TXN, TYROBP

Column: ADVS-12-2415717-s001.xlsx-Mo1-Unnamed_17
Genes (95): ADIRF, ANLN, AREG, C19orf33, C1orf56, CCDC80, CD24, CFAP300, DLGAP5, DSP, DST, FXYD3, GSTP1, HINT1, HSPB1, IFI27, IL18, IQGAP3, JPT1, KRT14, KRT17, KRT5, KRT6A, KRT81, LIMA1, LRRC75A, MIF, MT-CO2, MT-ND3, NUCKS1, PBK, PERP, PHLDA3, PHLDB2, PMEPA1, POLR2L, PTHLH, RPL10A, RPL11, RPL12, RPL17, RPL18A, RPL21, RPL22, RPL23A, RPL26, RPL27, RPL27A, RPL29, RPL32, RPL34, RPL35, RPL35A, RPL36, RPL36A, RPL37, RPL37A, RPL39, RPL41, RPL6, RPLP1, RPLP2, RPS12, RPS13, RPS14, RPS15, RPS15A, RPS18, RPS19, RPS21, RPS23, RPS24, RPS25, RPS27, RPS27A, RPS28, RPS29, RPS3, RPS3A, RPS5, RPS7, RPS8, RPSA, S100A10, S100A11, S100A14, S100A16, S100A2, SERPINB13, SFN, SLC6A15, TACSTD2, TFAP2A, TSPAN1, VSNL1

Column: ADVS-12-2415717-s001.xlsx-Mo2-Unnamed_17
Genes (98): CALD1, CAV1, DCN, EEF1A1, EEF1B2, IFI27, LGALS1, LRRC75A, MIF, MS4A1, MT-ATP6, MT-CO2, MT-CO3, MT-CYB, MT-ND3, MT1E, MT1M, NACA, NME2, PPIA, PRRX1, RPL10, RPL10A, RPL11, RPL12, RPL13, RPL13A, RPL14, RPL15, RPL17, RPL18, RPL18A, RPL19, RPL21, RPL22, RPL23, RPL23A, RPL24, RPL26, RPL27, RPL27A, RPL28, RPL29, RPL3, RPL30, RPL32, RPL34, RPL35, RPL35A, RPL36, RPL36A, RPL37, RPL37A, RPL38, RPL39, RPL41, RPL5, RPL6, RPL7, RPL7A, RPL8, RPL9, RPLP0, RPLP1, RPLP2, RPS11, RPS12, RPS13, RPS14, RPS15, RPS15A, RPS17, RPS18, RPS19, RPS2, RPS21, RPS23, RPS24, RPS25, RPS26, RPS27, RPS27A, RPS28, RPS29, RPS3, RPS3A, RPS4X, RPS5, RPS6, RPS7, RPS8, RPS9, RPSA, S100A2, S100A6, TIMP1, TPM2, UBA52

Column: ADVS-12-2415717-s001.xlsx-Mo3-Unnamed_17
Genes (96): ABI1, ANAPC11, ANP32B, ATRX, BLOC1S2, BUD31, CCPG1, CD47, CDC40, CDC50A, CISD2, CLTC, COPB1, CPEB4, CSDE1, CUTA, CXCL17, CYB5R4, DHRS7, DPYSL2, DYNC1H1, ECH1, EIF3G, EIF4H, EMC7, EPS15, ETF1, FKBP3, FNIP1, GNAQ, GPBP1, HSPA5, IER3IP1, IGF2R, ILK, MT2A, NAA38, NDUFA6, NDUFB10, NDUFS7, P4HB, PAPSS1, PPP4C, PRELID1, PSMD7, RAB20, RAB8A, RALBP1, RNF149, RNF213, RPL18A, RPL21, RPL26, RPL27A, RPL37, RPL39, RPL41, RPL9, RPLP1, RPLP2, RPS12, RPS13, RPS18, RPS23, RPS24, RPS25, RPS27, RPS27A, RPS29, RPS3A, S100A2, SGPL1, SLC11A2, SLC15A3, SLC39A11, SLC43A3, SRSF3, STARD3NL, STXBP2, SUMO1, TAPBP, TCIRG1, TMEM147, TMEM33, TNFAIP2, UBE2A, UBE2B, UBE2D1, UQCRFS1, USP14, VPS13C, VPS28, WSB1, XKR6, YWHAH, ZNF706

Column: ADVS-12-2415717-s001.xlsx-Mo4-Unnamed_17
Genes (90): ADGRE1, ANXA4, ANXA5, ARF1, B2M, BAALC, BASP1, CCL20, CCL3, CCL3L1, CCL4, CCR7, CD55, CKB, CMIP, COMMD7, COXFA4L3, CRLF2, CSF3, CXCL2, CXCL3, CXCL8, DNAAF1, EIF1, EREG, F3, FKBP15, G0S2, GET3, GLB1, GNPTAB, GPSM3, GTF2I, H3-3B, HLA-A, HLA-B, HSP90B1, HSPA5, IDO1, IL12B, IL17RA, IL1B, IL23A, IL36RN, IL6, INHBA, IRF2BP2, MAP3K2, MARCKS, MOB1A, MT2A, MYBL2, MYO1E, N4BP1, NAAA, NAMPT, NBN, NCF1, NFKBIA, OCIAD1, PLEKHO1, PLXNB2, PNRC1, PPP1R15A, RASGRP1, RXRA, SAT1, SELENOS, SLAMF1, SLAMF7, SLC25A24, SLC25A37, SOD2, SP100, SPNS1, SRGAP1, SRGN, STAT4, TCEAL8, THBS1, TNFAIP3, TNFAIP6, TSLIG1, TXN, UQCRC2, WASHC4, WDR26, WSB1, ZC3H13, ZNF441

Column: ADVS-12-2415717-s001.xlsx-Mo5-Unnamed_17
Genes (92): ACTR2, ADA, ANXA5, AQP9, ARF4, ATP13A3, B2M, BASP1, BTG1, C5AR1, CCL3, CCL3L1, CCR7, CD274, CD48, CD55, CD63, CFB, COXFA4L3, CREG1, CSF3, CXCL2, CXCL8, DDX5, DNHD1, DUSP1, EBI3, EREG, FCER1G, FOXO3, G0S2, H3-3B, HCK, HIF1A, HLA-A, HLA-B, HLA-C, HSP90B1, IDO1, IL10, IL1B, IL1R1, IL7R, ISG20, ITGB8, JAK1, LCP1, LITAF, LYN, MAPKAPK2, MARCKS, MMP7, MT2A, NAMPT, NANS, NBN, NFKBIA, NFKBIZ, PAG1, PAK2, PLAUR, PNRC1, RAB21, RIPK2, RNASEK, RYBP, SAMSN1, SAT1, SDCBP, SEC61G, SEC62, SERPINA1, SERPINB1, SLAMF1, SLAMF7, SLC25A37, SLC7A11, SNX10, SOD2, SPINK1, SRGN, SRPRA, TES, THBS1, TNFAIP3, TNFAIP6, TNFRSF1B, TNIP1, TPM3, TXN, UGP2, UPP1

Column: ADVS-12-2415717-s001.xlsx-Mo6-Unnamed_17
Genes (98): ACSL1, AQP9, ASAP1, ATP13A3, B2M, BASP1, C5AR1, CCL3, CCL3L1, CCL4, CD48, CD55, CD93, CFB, CFLAR, COXFA4L3, CPM, CREG1, CSF3, CXCL2, CXCL8, CYBA, DUSP1, EBI3, EREG, ERGIC1, ETS2, FCER1G, FNIP2, FTH1, G0S2, GK, HCK, HIF1A, HIPK2, HLA-B, ID2, IDO1, IL10, IL1B, IL1R1, IL2RA, IL7R, IQGAP1, IRAK3, IRS2, ITGB8, KLF6, KYNU, LAPTM5, LCP1, LILRB1, LILRB2, LITAF, LYN, MAP1LC3A, MARCKS, MET, MMP14, NAMPT, NCF2, NFKBIA, NFKBIZ, NINJ1, NKG7, PAG1, PDE4B, PGD, PIK3AP1, PILRA, PLAUR, PNRC1, RILPL2, RIPK2, RNF144B, SAMSN1, SAT1, SERPINA1, SERPINB1, SLAMF1, SLAMF7, SLC25A37, SLC39A8, SLC43A2, SLC7A11, SMAP2, SNX10, SOD2, SRGN, THBS1, TNFAIP3, TNFAIP6, TNFRSF1B, TNIP1, TNIP3, TPM3, TXN, UPP1

Column: ADVS-12-2415717-s001.xlsx-Mo7-Unnamed_17
Genes (100): ACP5, ADA2, ADAP2, AIF1, ALDH2, ALOX5AP, APOC1, APOE, ARHGAP18, ARHGDIB, BLVRB, C1QA, C1QB, C1QC, C1orf162, C2, C3AR1, CCL13, CCR1, CD14, CD302, CD37, CD4, CD74, CFD, CLEC7A, CMKLR1, COLEC12, CORO1A, CPVL, CSF1R, CXCL16, CYBB, DNASE2, DOK2, FCGR3A, FCGRT, FOLR2, FPR3, FUCA1, GAA, GNPDA1, GPNMB, HCST, HEXA, HLA-DMA, HLA-DMB, HLA-DPA1, HLA-DPB1, HLA-DRB5, IQGAP2, ITGB2, KCNMA1, KCTD12, LACC1, LIPA, LRP1, LST1, LY86, LYZ, MAF, MARCO, MERTK, MMP9, MNDA, MPEG1, MPP1, MRC1, MS4A4A, MS4A6A, NCEH1, NCF4, NPL, OLFML2B, OTOA, PECAM1, PLD3, PLTP, PPT1, PYCARD, RNASE1, RNASE6, SAMHD1, SCPEP1, SIGLEC12, SLAMF8, SLC16A6, SLCO2B1, STAB1, TCN2, TMEM176A, TMEM176B, TMIGD3, TNFSF12, TNFSF13, TTYH3, TYROBP, UCP2, VSIG4, WIPF1

Column: ADVS-12-2415717-s001.xlsx-Mo8-Unnamed_17
Genes (93): ACP5, AIF1, AP2S1, APOE, ARHGDIB, ATG9B, BLVRB, BRI3, C1QA, C1QB, C1QC, C2, C3AR1, CALM3, CAPG, CCL13, CCL18, CCL2, CCL8, CD14, CD68, CD74, CD81, CFL1, COTL1, CST3, CSTB, CTSB, CTSC, CTSD, CTSS, CTSZ, DNASE2, F13A1, FCGR2B, FCGR3A, FCGRT, FOLR2, FTH1, FTL, FUCA1, GLUL, GNPDA1, GPNMB, HCFC1R1, HLA-DMA, HLA-DPA1, HLA-DPB1, HLA-DRA, HLA-DRB1, IFI30, IGSF6, ITM2B, LGMN, LYZ, MARCO, MMP9, MNDA, MRC1, MS4A4A, MS4A6A, MS4A7, NCF4, NPC2, PDPN, PLA2G7, PLTP, RAD52, RGS9, RNASE1, RNASE6, S100A4, S100A6, S100A8, S100A9, S100B, SAA1, SELENOP, SERF2, SLC6A9, ST6GALNAC5, TMEM176B, TMEM45B, TMIGD3, TMSB4X, TNFRSF11A, TSPO, TYROBP, VAMP8, VIM, VSIG4, ZNF737, ZNF763
